Paper: PMC4216900
Source: Rummagene, which extracts columns of genes from supplementary tables. Genes are given as human symbols even where the study used another organism, and not in the table's order.

Column: oncsis201434x8.xls-Sheet1-Supplemetary_Table_1_Primers_used_for_qRT-PCR
Caption: Click here for additional data file
Genes (8): ACTB, HPRT1, KDM1A, LPAR6, PIK3R2, PXN, TLN1, ZYX

Column: oncsis201434x8.xls-Sheet2-Supplementary_Table_2_Cytosekeleton_associated_genes_are_directly_regulated_by_LSD1
Caption: Click here for additional data file
Genes (55): ABLIM1, AFAP1, ANK2, APEX1, ARPC5L, ATG4D, BBS2, CASK, CDC42SE2, CENPF, CNKSR2, DAG1, DNAL4, EPB41, EPB41L4B, FERMT1, GABARAP, GOPC, HAX1, HDAC3, HNRNPH2, IP6K2, KIF13B, KLHL5, KRT8, LRPPRC, MAEA, MAP7D1, MAPK14, MID1IP1, MSN, MYO6, MYOF, NES, NLGN1, PARVB, PEA15, PIK3R2, PLEKHH2, PNP, PPP1R9A, PPP1R9B, PSKH1, PTPN3, PXN, RABGAP1, SH3KBP1, SIRT2, SLC30A9, STAG2, STOM, TBL1X, TLN1, TRIB2, ZYX

Column: oncsis201434x8.xls-Sheet2-Unnamed_3
Caption: Click here for additional data file
Genes (55): AKAP12, ARHGAP26, ARPC5, BIRC5, CALM1, CBX1, CCNB1, CDC20, CDC42BPB, CDC6, CEP120, CEP290, CEP78, DNAH11, DNM1, DPYSL2, DSTN, EML5, ESPL1, FRMD3, FSCN1, HAUS6, IVNS1ABP, KIF18B, KIF1B, KIFC1, LMNA, LMNB1, MAD2L1, MAP1B, MYL12A, MYL6B, MYO5A, NEFL, NUSAP1, PALLD, PDLIM7, PLEK2, PSMA3, ROCK2, SACK1D, SKA2, SLC38A6, SNTB2, SORBS1, SPAG4, SSH2, STMN1, TAF5, TOP2A, TPM1, TPM3, TPM4, TPX2, TUBB6
